Paper: PMC12054677
Source: Rummagene, which extracts columns of genes from supplementary tables. Genes are given as human symbols even where the study used another organism, and not in the table's order.

Column: MGR-15-383.nxml-Table_1-Gene
Genes (6): CAT HPRT1 NOS3 SOD1 SOD2 SOD3

Column: MGR-15-383.nxml-Table_3-Unnamed_0
Genes (5): CAT NOS3 SOD1 SOD2 SOD3
